Gene lists read by software from the paper's tables and supplementary files (Rummagene). Names were converted to human gene symbols, whatever the organism studied; row order is not kept.

Genes (6): BAG6 C6orf47 CLIC1 GPANK1 MSH5 PRB3
Column: 10822_2021_Article_406.nxml--Guest
Caption: of the EE-MCC and experimental [67] binding Gibbs free energies are listed in Table **1**  Predicted binding free energies, enthalpies and entropies versus experiment [67]EE-MCCG1G2G3G4G5G6G7

Paper: PMC8367938
